Paper: PMC5543994
Gene lists read by software from the paper's tables and supplementary files (Rummagene). Names were converted to human gene symbols, whatever the organism studied; row order is not kept.

Column: v1.xml-Table_5-Gene_Probe_Symbol
Genes (22): ACTR6, AGPAT4, CRABP2, CTRC, DPYSL5, GABRB1, KDM3A, NPY5R, PRH1, RFT1, RPL38, RRP7A, RXRB, SLC16A12, SLC1A4, SLITRK6, SNX32, TMX3, TXNDC12, UNC80, ZNF334, ZNF674

Column: v1.xml-Table_6-Gene_Symbol
Genes (8): AGPAT4, RFT1, SLC16A12, SLC1A4, SLITRK6, TXNDC12, UNC80, ZNF334
